Paper: PMC12887031
Source: Rummagene, which extracts columns of genes from supplementary tables. Genes are given as human symbols even where the study used another organism, and not in the table's order.

Column: 41467_2025_68202_MOESM8_ESM.xlsx-Sheet1-Unnamed_1
Genes (187): AASDH ACACA ACADSB ACOT11 ADK AHNAK AHSP ANGPT1 APC ARHGEF18 ARL8A ARMC9 ATN1 ATP2A2 ATP2C1 ATP6V0A1 AUH BACH2 BCAM BCL9L BCORL1 BECN1 BPNT2 CALM3 CCDC15 CCNK CCNY CD180 CDH13 CDH4 CEP350 CEP41 CFAP70 CHRM3 CIITA CLDN7 CLP1 CNOT1 CNPY2 COA3 CPEB4 CPSF3 CREG1 CTDSPL CTR9 CXXC1 CYB561A3 DRD2 DUSP3 EIF4E ELL2 ETV1 FASTKD3 FBP2 FBXO5 FIP1L1 FMO1 FOXP1 FOXP3 FZD10 GMPS GPC6 GPT GUCY1A1 HAGH HARS1 HIPK1 HOXC9 HSPB7 HTRA1 IFT122 IGFBP3 IGSF5 IL20RB INA IRAK1BP1 IVD IWS1 JPH4 KCNH1 KCNIP4 KIF11 KLC3 LAPTM5 LIN54 LSM10 LY9 LYL1 MARCKSL1 MCRS1 MDGA2 MFSD2A MGAT1 MKKS MRPL38 MRPL55 MRPS30 MYH9 MYL10 NAMPT NCAPG2 NDUFS2 NFYA NPC2 NPHP4 NUCLEOLIN NUDT18 NUDT3 PAG1 PARP6 PCBD1 PCID2 PCLO PDE4A PDK1 PDK3 PHF23 PIK3CA PLEKHG1 PLRG1 PNCK PPM1L PPP2R5E PPP4R3A PPTC7 PRKAG1 PRKCZ PRMT8 PRPF40B PTBP1 PWWP3B RAD51 RBM6 RERE RHOC RHOG RIF1 RLF RMND5A RNF2 RNF20 RP9 RPA3 RTF1 SAFB SCGN SETD1B SFRP4 SKIC8 SLAIN1 SLAIN2 SLC25A25 SLC25A35 SLC67A1 SOS1 SOX2 SPRED2 ST8SIA4 STAG1 STAT5A STOML3 SYPL1 TAB3 TBC1D5 THBS3 THOC1 THOC2 TMEM33 TMEM52 TRAPPC6A TRMT10A TSHB TSPYL4 TXNIP UBE2M UBOX5 USP19 USP31 VANGL1 VTI1A WDR5 WDR59 WNK1 XPNPEP3 XPO4 ZBTB20 ZBTB37
